Paper: PMC5192180
Gene lists read by software from the paper's tables and supplementary files (Rummagene). Names were converted to human gene symbols, whatever the organism studied; row order is not kept.

Column: ncomms13853-s2.xlsx-Peptide_array_-_raw_data-Unnamed_3; ncomms13853-s2.xlsx-Peptide_array_heatmap_data-Protein
Caption: Supplementary Data 1Raw values and normalised data from PKCɛ substrate peptide array spot analysis
Genes (10): ARHGEF2, CDC14A, CDC14B, CDCA8, ECT2, INCENP, KIF20A, KIF23, PLK1, RCC2

Column: ncomms13853-s3.xlsx-AurB_substrate_array_raw_data-Unnamed_2
Caption: Supplementary Data 2Raw values and normalised data from Aurora B substrate peptide array spot analysis
Genes (59): AHNAK, ARHGAP21, ATM, AURKB, BIRC6, CAVIN1, CCDC86, CDCA5, CENPA, CHMP4C, CKAP2, CLIP1, COBLL1, DDA1, DDX3X, DDX52, DEK, DSN1, GFAP, H3-3A, HDAC5, HMGN2, HMGN5, HSP90AB1, INCENP, KIF20A, KIF23, KIF2C, KNL1, LMO7, MAPRE3, MISP, MPHOSPH10, NAGK, NDC80, NELFE, NSL1, NSUN2, NUSAP1, PARD3, PPHLN1, PRC1, PRKDC, RACGAP1, RBM14, RBM3, RBMX, RIF1, RPL21, RPL8, RPS10, SH2D4A, SSH3, SUPT16H, UTP3, VIM, WWC1, YY1, ZWINT

Column: ncomms13853-s3.xlsx-Aurora_B_substrate_array_-_hits-Unnamed_3; ncomms13853-s3.xlsx-AurB_substrate_array_-ranked-Protein
Caption: Supplementary Data 2Raw values and normalised data from Aurora B substrate peptide array spot analysis
Genes (42): AURKB, BIRC6, CAVIN1, CCDC86, CDCA5, CENPA, CLIP1, COBLL1, DDA1, DDX3X, DDX52, DSN1, GFAP, H3-3A, HMGN2, HSP90AB1, INCENP, KIF23, KIF2C, KNL1, LMO7, MISP, MPHOSPH10, NDC80, NELFE, NUSAP1, PARD3, PPHLN1, RACGAP1, RBM14, RBM3, RBMX, RIF1, RPL21, RPL8, RPS10, SH2D4A, SSH3, UTP3, VIM, WWC1, ZWINT
